Paper: PMC3628584
Source: Rummagene, which extracts columns of genes from supplementary tables. Genes are given as human symbols even where the study used another organism, and not in the table's order.

Column: pone.0061980.s004.doc-0-Gene_ID
Caption: range (25 to 35 cycles). Gene specific primer sequences are listed in Supporting Information, **Table S1**  Nucleotide sequences of the primers used for alternative splicing analysis. (DOC)  Click here for additional data file
Genes (5): APAF1, ERCC1, SKP2, HRAS, BIN1
